Paper: PMC7093549 (part 4 of 6)
Gene lists read by software from the paper's tables and supplementary files (Rummagene). Names were converted to human gene symbols, whatever the organism studied; row order is not kept.

Column: 41598_2020_62279_MOESM2_ESM.xlsx-ST27-Unnamed_19
Caption: Supplementary Dataset
Genes (112): BLM, BRCA1, BRCA2, BRIP1, BUB1B, CARM1, CASP8, CCND1, CCNK, CDC42, CDH1, CDH2, CDH4, CDK2, CDK4, CDKN1B, CDKN2A, CHCHD4, CHEK2, CREBBP, CTCF, CTNNB1, CXCL8, EGF, EGFR, EP300, ERBB2, ERBB3, ERCC1, ERCC2, ESR1, FCGR2A, FCGR3A, FGF3, FGF4, FGFR1, FGFR2, FOS, FOXA1, FYN, GATA3, GJB2, GNL3, GRB2, GSTP1, HMGB1, IGF1, IL6, INPP4B, INS, IRF1, IRS1, JAK2, JUN, KAT2B, KMT2C, KRAS, LCK, MAP2K4, MAP3K1, MAPK1, MAPK14, MAPK8, MAX, MDM4, MED1, MLH1, MRE11, NBN, NCOA6, NCOR1, NF1, NF2, NFKB1, NIPBL, NOTCH1, NOTCH2, PDPK1, PERP, PIK3CA, PIK3CB, PIK3R1, PIK3R2, PLCG1, PPARA, PPP2R1A, PTEN, PTPN11, RAC1, RAD51, RAD51C, RB1, RECQL, RELA, RNF8, RPA1, RPA3, SERPINE1, SF3B1, SMARCB1, SMARCE1, SOD2, SRC, STAT3, TGFB1, TOP2A, TP53, VEGFA, WWTR1, XRCC1, YAP1, ZC3H13

Column: 41598_2020_62279_MOESM2_ESM.xlsx-ST27-Unnamed_20
Caption: Supplementary Dataset
Genes (111): BRCA1, BRCA2, BRIP1, BUB1B, CARM1, CASP8, CCND1, CCNK, CDC42, CDH1, CDH2, CDH4, CDK2, CDK4, CDKN1B, CDKN2A, CHCHD4, CHEK2, CREBBP, CTCF, CTNNB1, CXCL8, CYP2D6, EGF, EGFR, EP300, EPCAM, ERBB2, ERBB3, ERCC1, ERCC2, ESR1, FCGR3A, FGF3, FGF4, FGFR1, FGFR2, FOS, FOXA1, FYN, GATA3, GJB2, GRB2, GSTP1, HMGB1, IGF1, IL6, INS, IRF1, IRS1, JAK2, JUN, KAT2B, KRAS, LCK, MAP3K1, MAPK1, MAPK14, MAPK8, MAX, MDM4, MED1, MLH1, MRE11, NBN, NCOA6, NCOR1, NF1, NF2, NFKB1, NIPBL, NOTCH1, NOTCH2, PDPK1, PIK3CA, PIK3CB, PIK3R1, PIK3R2, PIK3R3, PLCG1, PPARA, PPP2R1A, PTEN, PTPN11, RAC1, RAC3, RAD51, RAD51C, RB1, RBBP8, RELA, RNF43, RNF8, RPA1, RPA3, RPL5, RRM1, SERPINE1, SMARCE1, SOD2, SRC, STAT3, TGFB1, TNFRSF11B, TOP2A, TP53, VEGFA, WWTR1, XRCC1, YAP1, ZC3H13

Column: 41598_2020_62279_MOESM2_ESM.xlsx-ST27-Unnamed_21
Caption: Supplementary Dataset
Genes (106): BRCA2, BRIP1, BUB1B, CARM1, CASP8, CCND1, CCNK, CDC42, CDH1, CDH2, CDH4, CDK2, CDK4, CDKN1B, CDKN2A, CHEK2, CREBBP, CTCF, CTNNB1, CXCL8, EGF, EGFR, EP300, EPCAM, ERBB2, ERBB3, ERCC1, ERCC2, ESR1, FGF3, FGF4, FGFR1, FGFR2, FOS, FOXA1, FYN, GATA3, GJB2, GNL3, GRB2, GSTP1, HMGB1, IGF1, IL6, INPP4B, INS, IRF1, IRS1, JAK2, JUN, KAT2B, KMT2C, KRAS, LCK, MAP2K4, MAPK1, MAPK14, MAPK8, MAX, MDM4, MED1, MLH1, MRE11, NBN, NCOR1, NF1, NF2, NFKB1, NIPBL, NOTCH1, NOTCH2, PALB2, PDPK1, PIGB, PIK3CA, PIK3CB, PIK3R1, PIK3R2, PIK3R3, PLCG1, POLE, PPARA, PPP2R1A, PTEN, PTPN11, RAC1, RAC3, RAD51, RAD51C, RB1, RELA, RNF8, RPA1, RPA3, RPL5, SERPINE1, SMARCB1, SOD2, SRC, STAT3, TGFB1, TNFRSF11B, TP53, VEGFA, XRCC1, YAP1

Column: 41598_2020_62279_MOESM2_ESM.xlsx-ST27-Unnamed_22
Caption: Supplementary Dataset
Genes (106): BRIP1, BUB1B, CARM1, CASP8, CCND1, CCNK, CDC42, CDH1, CDH2, CDK2, CDK4, CDKN1B, CDKN2A, CHCHD4, CHEK2, CREBBP, CTCF, CTNNB1, CXCL8, CYP2D6, EGF, EGFR, EP300, EPCAM, ERBB2, ERBB3, ERCC1, ERCC2, ESR1, FCGR2A, FGF4, FGFR1, FGFR2, FOS, FOXA1, FYN, GATA3, GJB2, GNL3, GRB2, GSTP1, HCFC2, HMGB1, IGF1, IL6, INPP4B, INS, IRF1, IRS1, JAK2, JUN, KAT2B, KMT2C, KRAS, LCK, MAP2K4, MAPK1, MAPK14, MAPK8, MAX, MDM4, MED1, MRE11, NBN, NCOA6, NCOR1, NF1, NF2, NFKB1, NIPBL, NOTCH1, NOTCH2, PALB2, PDPK1, PERP, PIK3CA, PIK3CB, PIK3R1, PIK3R2, PIK3R3, PLCG1, PPARA, PPP2R1A, PPP2R5D, PTEN, PTPN11, RAC1, RAC3, RAD51, RB1, RBBP8, RELA, RNF8, RPA3, RPL5, SERPINE1, SOD2, SRC, STAT3, TGFB1, TNFRSF11B, TOP2A, TP53, VEGFA, WWTR1, XRCC1

Column: 41598_2020_62279_MOESM2_ESM.xlsx-ST27-Unnamed_23
Caption: Supplementary Dataset
Genes (105): CARM1, CASP8, CCND1, CCNK, CDC42, CDH1, CDH2, CDH4, CDK2, CDK4, CDKN1B, CDKN2A, CHCHD4, CHEK2, CREBBP, CTCF, CTNNB1, CXCL8, EGF, EGFR, EP300, EPCAM, ERBB2, ERBB3, ERCC1, ERCC2, ESR1, FCGR2A, FGF3, FGF4, FGFR1, FGFR2, FOS, FOXA1, FYN, GATA3, GJB2, GNL3, GRB2, GSTP1, HCFC2, HMGB1, IGF1, IL6, INS, IRF1, IRS1, JAK2, JUN, KAT2B, KRAS, LCK, MAP2K4, MAP3K1, MAPK1, MAPK14, MAPK8, MAX, MDM4, MED1, MLH1, MRE11, NBN, NCOR1, NF1, NF2, NFKB1, NIPBL, NOTCH1, PDPK1, PIK3CA, PIK3CB, PIK3R1, PIK3R2, PIK3R3, PLCG1, PPARA, PPP2R1A, PPP2R5D, PTEN, PTPN11, RAC1, RAC3, RAD51, RAD51C, RB1, RELA, RNF43, RNF8, RPA1, RPL5, RRM1, SMARCB1, SOD2, SPOP, SRC, STAT3, TGFB1, TNFRSF11B, TOP2A, TOP3A, TP53, VEGFA, WWTR1, YAP1

Column: 41598_2020_62279_MOESM2_ESM.xlsx-ST27-Unnamed_24
Caption: Supplementary Dataset
Genes (104): CASP8, CCND1, CCNK, CDC42, CDH1, CDH2, CDH4, CDK2, CDK4, CDKN1B, CDKN2A, CHCHD4, CHEK2, CREBBP, CTCF, CTNNB1, CXCL8, CYP2D6, EGF, EGFR, EP300, EPCAM, ERBB2, ERBB3, ERCC1, ERCC2, ESR1, FCGR3A, FGF4, FGFR1, FGFR2, FOS, FOXA1, FYN, GATA3, GJB2, GNL3, GRB2, GSTP1, HCFC2, HMGB1, IGF1, IL6, INS, IRF1, IRS1, JAK2, JUN, KAT2B, KRAS, LCK, MAP2K4, MAP3K1, MAPK1, MAPK14, MAPK8, MAX, MDM4, MED1, MLH1, MRE11, NBN, NCOA6, NCOR1, NF1, NF2, NFKB1, NIPBL, NOTCH1, NOTCH2, PDPK1, PIGB, PIK3CA, PIK3CB, PIK3R1, PIK3R2, PLCG1, PPARA, PPP2R1A, PTEN, PTPN11, RAC1, RAC3, RAD51, RAD51C, RB1, RBBP8, RELA, RNF8, RPA3, RPL5, RRM1, SERPINE1, SMARCB1, SOD2, SRC, STAT3, TGFB1, TNFRSF11B, TOP2A, TP53, VEGFA, XRCC1, YAP1

Column: 41598_2020_62279_MOESM2_ESM.xlsx-ST27-Unnamed_25
Caption: Supplementary Dataset
Genes (102): CCND1, CCNK, CDC42, CDH1, CDH2, CDH4, CDK2, CDK4, CDKN1B, CDKN2A, CHCHD4, CHEK2, CREBBP, CTCF, CTNNB1, CXCL8, EGF, EGFR, EP300, EPCAM, ERBB2, ERBB3, ERCC1, ERCC2, ESR1, FGF3, FGF4, FGFR1, FGFR2, FOS, FOXA1, FYN, GATA3, GJB2, GNL3, GRB2, GSTP1, HCFC2, HMGB1, IGF1, IL6, INPP4B, INS, IRF1, IRS1, JAK2, JUN, KAT2B, KRAS, LCK, MAP2K4, MAP3K1, MAPK1, MAPK14, MAPK8, MAX, MDM4, MED1, MLH1, MRE11, NBN, NCOA6, NF1, NF2, NFKB1, NIPBL, NOTCH1, PALB2, PDPK1, PIK3CA, PIK3CB, PIK3R1, PIK3R2, PLCG1, PPARA, PPP2R1A, PPP2R5D, PTEN, PTPN11, RAC1, RAC3, RAD51C, RB1, RBBP8, RECQL, RELA, RNF43, RPA1, RPL5, SERPINE1, SMARCB1, SOD2, SRC, STAT3, TGFB1, TOP2A, TOP3A, TP53, VEGFA, WWTR1, XRCC1, YAP1

Column: 41598_2020_62279_MOESM2_ESM.xlsx-ST27-Unnamed_26
Caption: Supplementary Dataset
Genes (98): CCNK, CDC42, CDH1, CDH2, CDH4, CDK2, CDK4, CDKN1B, CDKN2A, CHEK2, CREBBP, CTCF, CTNNB1, CXCL8, EGF, EGFR, EP300, EPCAM, ERBB2, ERBB3, ERCC1, ERCC2, ESR1, FGF3, FGF4, FGFR1, FGFR2, FOS, FOXA1, FYN, GATA3, GJB2, GRB2, GSTP1, HCFC2, HMGB1, IGF1, IL6, INS, IRF1, IRS1, JAK2, JUN, KAT2B, KMT2C, KRAS, LCK, MAP2K4, MAP3K1, MAPK1, MAPK14, MAPK8, MDM4, MED1, MLH1, MRE11, NBN, NCOA6, NF1, NF2, NFKB1, NIPBL, NOTCH1, NOTCH2, PDPK1, PERP, PIK3CA, PIK3CB, PIK3R1, PIK3R2, PIK3R3, PLCG1, POLE, PPARA, PPP2R1A, PPP2R5D, PTEN, PTPN11, RAC1, RAD51C, RB1, RECQL, RELA, RNF43, RNF8, RPA3, SERPINE1, SF3B1, SPOP, SRC, STAT3, TGFB1, TNFRSF11B, TP53, VEGFA, WWTR1, XRCC1, YAP1

Column: 41598_2020_62279_MOESM2_ESM.xlsx-ST27-Unnamed_27
Caption: Supplementary Dataset
Genes (94): CDC42, CDH1, CDH2, CDH4, CDK2, CDK4, CDKN1B, CDKN2A, CHEK2, CREBBP, CTCF, CTNNB1, CXCL8, EGF, EGFR, EP300, EPCAM, ERBB2, ERBB3, ERCC1, ERCC2, ESR1, FGF3, FGF4, FGFR1, FGFR2, FOS, FOXA1, FYN, GATA3, GJB2, GNL3, GRB2, GSTP1, HMGB1, IGF1, IL6, INS, IRF1, IRS1, JAK2, JUN, KAT2B, KRAS, LCK, MAP3K1, MAPK1, MAPK14, MAPK8, MAX, MED1, MLH1, MRE11, NBN, NCOA6, NCOR1, NF1, NF2, NFKB1, NIPBL, NOTCH1, NOTCH2, PDPK1, PERP, PIK3CA, PIK3CB, PIK3R1, PIK3R2, PIK3R3, PLCG1, POLE, PPARA, PPP2R1A, PPP2R5D, PTEN, PTPN11, RAC1, RAD51C, RB1, RBBP8, RELA, RNF8, RPA1, SERPINE1, SMARCB1, SRC, STAT3, TGFB1, TOP2A, TP53, VEGFA, WWTR1, XRCC1, YAP1

Column: 41598_2020_62279_MOESM2_ESM.xlsx-ST27-Unnamed_28
Caption: Supplementary Dataset
Genes (97): CDH1, CDH2, CDH4, CDK2, CDK4, CDKN1B, CDKN2A, CHEK2, CREBBP, CTCF, CTNNB1, CXCL8, CYP2D6, EGF, EGFR, EP300, EPCAM, ERBB2, ERBB3, ERCC1, ERCC2, ESR1, FCGR2A, FGF3, FGF4, FGFR1, FGFR2, FOS, FOXA1, FYN, GATA3, GJB2, GNL3, GRB2, GSTP1, HMGB1, IGF1, IL6, INPP4B, INS, IRF1, IRS1, JAK2, JUN, KAT2B, KRAS, LCK, MAP2K4, MAPK1, MAPK14, MAPK8, MAX, MDM4, MED1, MLH1, MRE11, NBN, NCOA2, NCOR1, NF1, NF2, NFKB1, NIPBL, NOTCH1, NOTCH2, PDPK1, PERP, PIGB, PIK3CA, PIK3CB, PIK3R1, PIK3R2, PIK3R3, PLCG1, PPARA, PPP2R1A, PTEN, PTPN11, RAC1, RAC3, RAD51C, RB1, RELA, RNF8, RPA1, RPA3, RPL5, SERPINE1, SMARCB1, SOD2, SRC, TGFB1, TOP2A, TP53, VEGFA, WWTR1, YAP1

Column: 41598_2020_62279_MOESM2_ESM.xlsx-ST27-Unnamed_29
Caption: Supplementary Dataset
Genes (96): CDH2, CDK2, CDK4, CDKN1B, CDKN2A, CHCHD4, CHEK2, CREBBP, CTCF, CTNNB1, CXCL8, CYP2D6, EGF, EGFR, EP300, EPCAM, ERBB2, ERBB3, ERCC1, ERCC2, ESR1, FCGR2A, FCGR3A, FGF3, FGF4, FGFR1, FGFR2, FOS, FOXA1, FYN, GATA3, GJB2, GNL3, GRB2, GSTP1, HCFC2, HMGB1, IGF1, IL6, INS, IRF1, IRS1, JAK2, JUN, KRAS, LCK, MAP2K4, MAP3K1, MAPK1, MAPK14, MAPK8, MAX, MDM4, MED1, MLH1, MRE11, NCOA6, NCOR1, NF1, NF2, NFKB1, NIPBL, NOTCH1, NOTCH2, PALB2, PDPK1, PIK3CA, PIK3CB, PIK3R1, PIK3R2, PIK3R3, PLCG1, PPARA, PPP2R1A, PTEN, PTPN11, RAC1, RAC3, RAD51, RB1, RELA, RPA3, RPL5, RRM1, SERPINE1, SPOP, SRC, STAT3, TGFB1, TNFRSF11B, TOP2A, TP53, VEGFA, WWTR1, XRCC1, YAP1

Column: 41598_2020_62279_MOESM2_ESM.xlsx-ST27-Unnamed_30
Caption: Supplementary Dataset
Genes (89): CDH4, CDK2, CDK4, CDKN1B, CDKN2A, CHCHD4, CHEK2, CREBBP, CTCF, CTNNB1, CXCL8, CYP2D6, EGF, EGFR, EP300, EPCAM, ERBB2, ERBB3, ERCC1, ERCC2, ESR1, FCGR3A, FGF3, FGF4, FGFR1, FGFR2, FOXA1, FYN, GATA3, GJB2, GRB2, GSTP1, HCFC2, HMGB1, IGF1, IL6, INS, IRS1, JAK2, JUN, KRAS, LCK, MAP2K4, MAP3K1, MAPK1, MAPK14, MAPK8, MAX, MDM4, MED1, MLH1, MRE11, NBN, NCOA6, NCOR1, NF1, NFKB1, NIPBL, NOTCH1, NOTCH2, PDPK1, PIGB, PIK3CA, PIK3CB, PIK3R1, PIK3R3, PLCG1, PMS2, PPARA, PPP2R1A, PPP2R5D, PTEN, PTPN11, RAC1, RAD51, RAD51C, RB1, RBBP8, RELA, RRM1, SERPINE1, SMARCB1, SOD2, SRC, STAT3, TGFB1, TNFRSF11B, TP53, VEGFA

Column: 41598_2020_62279_MOESM2_ESM.xlsx-ST27-Unnamed_31
Caption: Supplementary Dataset
Genes (95): CDK2, CDK4, CDKN1B, CDKN2A, CHCHD4, CHEK2, CREBBP, CTCF, CTNNB1, CXCL8, EGF, EGFR, EP300, EPCAM, ERBB2, ERBB3, ERCC1, ERCC2, ESR1, FCGR2A, FGF3, FGF4, FGFR1, FGFR2, FOS, FOXA1, FYN, GATA3, GJB2, GNL3, GRB2, GSTP1, HCFC2, HMGB1, IGF1, IL6, INS, IRF1, IRS1, JAK2, JUN, KAT2B, KRAS, LCK, MAP2K4, MAP3K1, MAPK1, MAPK14, MAPK8, MAX, MDM4, MED1, MLH1, MRE11, NBN, NCOA6, NCOR1, NF1, NF2, NFKB1, NIPBL, NOTCH1, PALB2, PDPK1, PIK3CA, PIK3CB, PIK3R1, PIK3R2, PIK3R3, PLCG1, POLE, PPARA, PPP2R1A, PPP2R5D, PTEN, PTPN11, RAC1, RAC3, RAD51C, RB1, RBBP8, RELA, RNF43, RNF8, RPA1, RPL5, SOD2, SRC, STAT3, TGFB1, TOP2A, TP53, VEGFA, WWTR1, YAP1

Column: 41598_2020_62279_MOESM2_ESM.xlsx-ST27-Unnamed_32
Caption: Supplementary Dataset
Genes (91): CDK4, CDKN1B, CDKN2A, CHCHD4, CHEK2, CREBBP, CTCF, CTNNB1, CXCL8, EGF, EGFR, EP300, EPCAM, ERBB2, ERBB3, ERCC1, ERCC2, ESR1, FCGR2A, FCGR3A, FGF3, FGF4, FGFR1, FGFR2, FOS, FOXA1, FYN, GATA3, GNL3, GRB2, GSTP1, HCFC2, HMGB1, IGF1, IL6, INS, IRF1, JAK2, JUN, KAT2B, KMT2C, KRAS, LCK, MAP2K4, MAP3K1, MAPK1, MAPK14, MAPK8, MAX, MDM4, MED1, NBN, NCOA2, NCOA6, NCOR1, NF1, NF2, NFKB1, NIPBL, NOTCH1, NOTCH2, PALB2, PDPK1, PIK3CA, PIK3CB, PIK3R1, PIK3R2, PLCG1, PPARA, PPP2R1A, PTEN, PTPN11, RAC1, RAC3, RAD51, RAD51C, RB1, RBBP8, RELA, RNF8, RPA3, RPL5, SERPINE1, SOD2, SRC, STAT3, TGFB1, VEGFA, WWTR1, XRCC1, YAP1

Column: 41598_2020_62279_MOESM2_ESM.xlsx-ST27-Unnamed_33
Caption: Supplementary Dataset
Genes (87): CDKN1B, CDKN2A, CHCHD4, CHEK2, CREBBP, CTCF, CTNNB1, CXCL8, CYP2D6, EGF, EGFR, EP300, EPCAM, ERBB2, ERBB3, ERCC1, ERCC2, ESR1, FCGR3A, FGF3, FGF4, FGFR1, FGFR2, FOS, FOXA1, FYN, GATA3, GNL3, GRB2, GSTP1, HMGB1, IGF1, IL6, INS, IRF1, IRS1, JAK2, JUN, KAT2B, KMT2C, KRAS, LCK, MAP3K1, MAPK1, MAPK14, MAPK8, MAX, MDM4, MED1, MRE11, NCOR1, NF1, NF2, NFKB1, NIPBL, NOTCH1, NOTCH2, PDPK1, PIK3CA, PIK3CB, PIK3R1, PIK3R2, PIK3R3, PLCG1, POLE, PPARA, PPP2R1A, PTEN, PTPN11, RAC1, RAC3, RAD51, RAD51C, RB1, RELA, RPA1, RPL5, RRM1, SERPINE1, SMARCB1, SRC, STAT3, TGFB1, TP53, VEGFA, XRCC1, YAP1

Column: 41598_2020_62279_MOESM2_ESM.xlsx-ST27-Unnamed_34
Caption: Supplementary Dataset
Genes (89): CDKN2A, CHCHD4, CHEK2, CREBBP, CTCF, CTNNB1, CXCL8, CYP2D6, EGF, EGFR, EP300, EPCAM, ERBB2, ERBB3, ERCC1, ERCC2, ESR1, FGF3, FGF4, FGFR1, FGFR2, FOS, FOXA1, FYN, GATA3, GJB2, GNL3, GRB2, GSTP1, HMGB1, IGF1, IL6, INS, IRF1, IRS1, JAK2, JUN, KRAS, LCK, MAP2K4, MAPK1, MAPK14, MAPK8, MDM4, MED1, MLH1, MRE11, NBN, NCOA2, NCOR1, NF1, NF2, NFKB1, NIPBL, NOTCH1, PDPK1, PERP, PIK3CA, PIK3CB, PIK3R1, PIK3R2, PIK3R3, PLCG1, PPARA, PPP2R1A, PTEN, PTPN11, RAC1, RAC3, RAD51, RAD51C, RB1, RBBP8, RELA, RPA3, RPL5, RRM1, SERPINE1, SMARCB1, SMARCE1, SOD2, SRC, STAT3, TGFB1, TOP3A, TP53, VEGFA, XRCC1, YAP1

Column: 41598_2020_62279_MOESM2_ESM.xlsx-ST27-Unnamed_35
Caption: Supplementary Dataset
Genes (81): CHCHD4, CHEK2, CREBBP, CTCF, CTNNB1, EGF, EGFR, EP300, EPCAM, ERBB2, ERCC1, ERCC2, ESR1, FGF3, FGF4, FGFR1, FGFR2, FOS, FOXA1, FYN, GATA3, GJB2, GNL3, GRB2, GSTP1, HMGB1, IGF1, IL6, INS, IRF1, IRS1, JAK2, JUN, KAT2B, KRAS, LCK, MAP2K4, MAP3K1, MAPK1, MAPK14, MAPK8, MAX, MED1, MLH1, MRE11, NBN, NCOA6, NCOR1, NF1, NF2, NIPBL, NOTCH1, NOTCH2, PIK3CA, PIK3CB, PIK3R1, PIK3R2, PIK3R3, PLCG1, PPARA, PPP2R1A, PTEN, PTPN11, RAC1, RAC3, RAD51, RB1, RECQL, RELA, RNF8, SERPINE1, SMARCB1, SOD2, SPOP, SRC, STAT3, TGFB1, TNFRSF11B, TP53, VEGFA, YAP1

Column: 41598_2020_62279_MOESM2_ESM.xlsx-ST27-Unnamed_36
Caption: Supplementary Dataset
Genes (86): CHEK2, CREBBP, CTCF, CTNNB1, CXCL8, CYP2D6, EGF, EGFR, EP300, EPCAM, ERBB2, ERBB3, ERCC1, ERCC2, ESR1, FCGR2A, FGF4, FGFR1, FGFR2, FOS, FOXA1, FYN, GATA3, GJB2, GNL3, GRB2, GSTP1, HMGB1, IGF1, IL6, INS, IRS1, JAK2, JUN, KAT2B, KMT2C, KRAS, LCK, MAP2K4, MAP3K1, MAPK1, MAPK14, MAPK8, MAX, MDM4, MED1, MLH1, MRE11, NBN, NCOA2, NCOA6, NCOR1, NF1, NF2, NFKB1, NIPBL, NOTCH1, PALB2, PDPK1, PIK3CA, PIK3CB, PIK3R1, PIK3R2, PIK3R3, PLCG1, PPP2R1A, PTEN, PTPN11, RAC1, RAC3, RAD51, RB1, RELA, RNF43, RNF8, RPA1, RRM1, SERPINE1, SMARCB1, SOD2, SRC, STAT3, TGFB1, TNFRSF11B, TP53, VEGFA

Column: 41598_2020_62279_MOESM2_ESM.xlsx-ST27-Unnamed_37
Caption: Supplementary Dataset
Genes (91): CREBBP, CTCF, CTNNB1, CXCL8, CYP2D6, EGF, EGFR, EP300, EPCAM, ERBB2, ERBB3, ERCC1, ERCC2, ESR1, FCGR3A, FGF3, FGF4, FGFR1, FGFR2, FOS, FOXA1, FYN, GATA3, GJB2, GNL3, GRB2, GSTP1, HCFC2, HMGB1, IGF1, IL6, INS, IRF1, IRS1, JAK2, JUN, KMT2C, KRAS, MAP2K4, MAP3K1, MAPK1, MAPK14, MAPK8, MAX, MDM4, MED1, MLH1, MRE11, NBN, NCOA2, NCOA6, NF1, NF2, NFKB1, NIPBL, NOTCH1, NOTCH2, PALB2, PDPK1, PERP, PIK3CB, PIK3R1, PIK3R2, PLCG1, POLE, PPARA, PPP2R1A, PTEN, PTPN11, RAC1, RAC3, RAD51, RAD51C, RB1, RELA, RNF43, RNF8, RPA1, RPA3, RPL5, SERPINE1, SOD2, SRC, STAT3, TGFB1, TOP2A, TP53, VEGFA, WWTR1, XRCC1, YAP1

Column: 41598_2020_62279_MOESM2_ESM.xlsx-ST27-Unnamed_38
Caption: Supplementary Dataset
Genes (81): CTCF, CTNNB1, CXCL8, EGF, EGFR, EP300, EPCAM, ERBB2, ERBB3, ERCC1, ERCC2, ESR1, FGF3, FGF4, FGFR1, FGFR2, FOS, FOXA1, FYN, GATA3, GNL3, GRB2, GSTP1, HCFC2, HMGB1, IGF1, IL6, INS, IRS1, JAK2, JUN, KAT2B, KRAS, LCK, MAP3K1, MAPK1, MAPK14, MAPK8, MAX, MDM4, MED1, MLH1, MRE11, NBN, NCOR1, NF1, NF2, NFKB1, NIPBL, NOTCH1, PALB2, PDPK1, PIGB, PIK3CA, PIK3CB, PIK3R1, PIK3R2, PIK3R3, PPARA, PPP2R1A, PTEN, PTPN11, RAC1, RAD51, RAD51C, RB1, RELA, RNF8, RPA3, RPL5, RRM1, SERPINE1, SOD2, SRC, STAT3, TGFB1, TNFRSF11B, TP53, VEGFA, WWTR1, YAP1

Column: 41598_2020_62279_MOESM2_ESM.xlsx-ST27-Unnamed_39
Caption: Supplementary Dataset
Genes (82): CTNNB1, CXCL8, CYP2D6, EGFR, EP300, EPCAM, ERBB2, ERBB3, ERCC1, ERCC2, ESR1, FCGR2A, FGF3, FGF4, FGFR1, FGFR2, FOS, FOXA1, FYN, GATA3, GNL3, GRB2, GSTP1, HMGB1, IGF1, IL6, INS, IRS1, JAK2, JUN, KAT2B, KMT2C, KRAS, LCK, MAP2K4, MAPK1, MAPK14, MAPK8, MAX, MED1, MRE11, NBN, NCOA2, NCOA6, NCOR1, NF1, NF2, NFKB1, NOTCH1, NOTCH2, PALB2, PDPK1, PERP, PIK3CA, PIK3CB, PIK3R3, PLCG1, PMS2, PPARA, PPP2R1A, PTEN, PTPN11, RAC1, RAC3, RAD51C, RBBP8, RELA, RNF8, RPL5, RRM1, SERPINE1, SOD2, SPOP, SRC, STAT3, TGFB1, TOP2A, TP53, VEGFA, WWTR1, XRCC1, YAP1

Column: 41598_2020_62279_MOESM2_ESM.xlsx-ST27-Unnamed_40
Caption: Supplementary Dataset
Genes (82): CXCL8, CYP2D6, EGF, EP300, EPCAM, ERBB2, ERBB3, ERCC1, ERCC2, ESR1, FCGR2A, FCGR3A, FGF3, FGF4, FGFR1, FGFR2, FOS, FOXA1, FYN, GATA3, GJB2, GNL3, GRB2, GSTP1, HCFC2, HMGB1, IGF1, IL6, INS, IRF1, IRS1, JAK2, JUN, KAT2B, KRAS, LCK, MAP2K4, MAP3K1, MAPK1, MAPK14, MAPK8, MAX, MDM4, MED1, MLH1, MRE11, NCOA2, NCOA6, NCOR1, NF1, NF2, NFKB1, NIPBL, NOTCH1, NOTCH2, PDPK1, PIK3CA, PIK3CB, PIK3R1, PIK3R3, PLCG1, POLE, PPARA, PTEN, PTPN11, RAC1, RAC3, RB1, RELA, RNF8, RPA1, SERPINE1, SF3B1, SOD2, SPOP, SRC, STAT3, TGFB1, TOP2A, TP53, VEGFA, YAP1

Column: 41598_2020_62279_MOESM2_ESM.xlsx-ST27-Unnamed_41
Caption: Supplementary Dataset
Genes (84): CYP2D6, EGF, EGFR, EPCAM, ERBB2, ERBB3, ERCC1, ERCC2, ESR1, FCGR2A, FCGR3A, FGF3, FGF4, FGFR1, FGFR2, FOS, FOXA1, FYN, GATA3, GJB2, GNL3, GRB2, GSTP1, HMGB1, IGF1, IL6, INS, IRF1, IRS1, JAK2, JUN, KAT2B, KMT2C, KRAS, LCK, MAP2K4, MAP3K1, MAPK1, MAPK8, MAX, MDM4, MED1, MRE11, NBN, NCOA2, NCOA6, NCOR1, NF1, NFKB1, NIPBL, NOTCH1, NOTCH2, PALB2, PDPK1, PERP, PIK3CA, PIK3CB, PIK3R1, PIK3R2, PLCG1, PMS2, PPP2R1A, PTEN, PTPN11, RAC1, RAC3, RAD51, RB1, RBBP8, RELA, RNF8, RPA3, SMARCB1, SMARCE1, SOD2, SRC, STAT3, TGFB1, TNFRSF11B, TP53, VEGFA, WWTR1, XRCC1, YAP1

Column: 41598_2020_62279_MOESM2_ESM.xlsx-ST27-Unnamed_42
Caption: Supplementary Dataset
Genes (79): EGF, EGFR, EP300, ERBB2, ERBB3, ERCC1, ERCC2, ESR1, FCGR3A, FGF3, FGF4, FGFR1, FGFR2, FOS, FOXA1, FYN, GATA3, GNL3, GRB2, GSTP1, HCFC2, HMGB1, IGF1, IL6, INS, IRF1, IRS1, JAK2, JUN, KAT2B, KRAS, LCK, MAP2K4, MAP3K1, MAPK1, MAPK14, MED1, MLH1, NBN, NCOA2, NCOA6, NCOR1, NF1, NF2, NFKB1, NIPBL, NOTCH1, NOTCH2, PALB2, PDPK1, PIK3CA, PIK3CB, PIK3R1, PIK3R2, PIK3R3, PLCG1, POLE, PPARA, PPP2R1A, PTEN, PTPN11, RAC1, RAC3, RAD51, RAD51C, RB1, RELA, RPA1, RPL5, SERPINE1, SMARCB1, SMARCE1, SOD2, SRC, STAT3, TGFB1, TP53, VEGFA, XRCC1

Column: 41598_2020_62279_MOESM2_ESM.xlsx-ST27-Unnamed_43
Caption: Supplementary Dataset
Genes (74): EGFR, EP300, EPCAM, ERBB3, ERCC1, ERCC2, ESR1, FGF3, FGF4, FGFR1, FGFR2, FOS, FOXA1, FYN, GATA3, GJB2, GNL3, GSTP1, HCFC2, HMGB1, IGF1, IL6, INS, IRF1, JAK2, JUN, KAT2B, KRAS, LCK, MAP2K4, MAP3K1, MAPK1, MAPK14, MAPK8, MED1, MRE11, NBN, NCOA2, NCOA6, NCOR1, NF2, NFKB1, NIPBL, NOTCH1, NOTCH2, PDPK1, PIK3CA, PIK3CB, PIK3R1, PIK3R3, PLCG1, PMS2, PPARA, PPP2R1A, PTEN, PTPN11, RAC1, RAC3, RAD51, RAD51C, RB1, RELA, RNF8, RPA3, RRM1, SERPINE1, SOD2, SRC, STAT3, TGFB1, TNFRSF11B, TOP2A, TP53, VEGFA

Column: 41598_2020_62279_MOESM2_ESM.xlsx-ST27-Unnamed_44
Caption: Supplementary Dataset
Genes (74): EP300, EPCAM, ERBB2, ERCC1, ERCC2, ESR1, FGF3, FGF4, FGFR1, FGFR2, FOS, FOXA1, FYN, GATA3, GJB2, GNL3, GRB2, HCFC2, HMGB1, IGF1, IL6, INS, IRF1, IRS1, JAK2, JUN, KAT2B, KMT2C, LCK, MAP2K4, MAP3K1, MAPK1, MAPK14, MAPK8, MED1, MRE11, NBN, NCOR1, NF1, NFKB1, NIPBL, NOTCH1, NOTCH2, PDPK1, PERP, PIK3CA, PIK3CB, PIK3R1, PIK3R2, PIK3R3, PLCG1, PMS2, POLE, PPARA, PPP2R1A, PTEN, PTPN11, RAC1, RAD51, RB1, RBBP8, RELA, RNF43, SERPINE1, SF3B1, SMARCE1, SOD2, SRC, STAT3, TGFB1, TOP2A, TP53, WWTR1, YAP1

Column: 41598_2020_62279_MOESM2_ESM.xlsx-ST27-Unnamed_45
Caption: Supplementary Dataset
Genes (72): EPCAM, ERBB2, ERBB3, ERCC2, ESR1, FGF3, FGF4, FGFR1, FGFR2, FOS, FOXA1, FYN, GATA3, GJB2, GRB2, GSTP1, HCFC2, HMGB1, IGF1, IL6, INPP4B, INS, IRF1, IRS1, JAK2, JUN, KAT2B, KMT2C, KRAS, MAP2K4, MAPK1, MAPK14, MAPK8, MAX, MED1, MLH1, MRE11, NBN, NCOR1, NF1, NF2, NFKB1, NIPBL, NOTCH1, NOTCH2, PDPK1, PIK3CA, PIK3CB, PIK3R1, PIK3R3, PLCG1, PPARA, PPP2R1A, PTEN, PTPN11, RAC1, RAD51, RAD51C, RB1, RBBP8, RECQL, RELA, RNF8, RPA1, SERPINE1, SMARCB1, SRC, STAT3, TGFB1, TOP2A, TP53, VEGFA

Column: 41598_2020_62279_MOESM2_ESM.xlsx-ST27-Unnamed_46
Caption: Supplementary Dataset
Genes (68): ERBB2, ERBB3, ERCC1, ESR1, FGF4, FGFR1, FGFR2, FOS, FOXA1, FYN, GATA3, GNL3, GRB2, GSTP1, HMGB1, IGF1, IL6, INS, IRF1, IRS1, JAK2, JUN, KAT2B, KMT2C, LCK, MAP2K4, MAP3K1, MAPK1, MAPK14, MAPK8, MAX, MDM4, MED1, NBN, NF1, NF2, NFKB1, NIPBL, NOTCH1, NOTCH2, PIK3CA, PIK3CB, PIK3R1, PIK3R2, PLCG1, PPARA, PPP2R1A, PTEN, PTPN11, RAC1, RAC3, RAD51, RAD51C, RB1, RBBP8, RELA, RNF43, RPA3, RPL5, SMARCE1, SRC, STAT3, TGFB1, TNFRSF11B, TOP2A, TP53, VEGFA, YAP1

Column: 41598_2020_62279_MOESM2_ESM.xlsx-ST27-Unnamed_47
Caption: Supplementary Dataset
Genes (71): ERBB3, ERCC1, ERCC2, ESR1, FCGR2A, FGF3, FGFR1, FGFR2, FOS, FOXA1, FYN, GATA3, GJB2, GNL3, GRB2, GSTP1, HCFC2, HMGB1, IGF1, IL6, INS, IRF1, IRS1, JAK2, JUN, KAT2B, KMT2C, KRAS, MAP3K1, MAPK1, MAPK14, MAX, MDM4, MED1, MLH1, MRE11, NCOA2, NCOR1, NF2, NFKB1, NIPBL, NOTCH1, PDPK1, PIK3CA, PIK3CB, PIK3R1, PIK3R2, PIK3R3, PLCG1, PPARA, PTEN, PTPN11, RAC1, RAD51, RB1, RBBP8, RECQL, RELA, RNF43, RNF8, RRM1, SERPINE1, SOD2, SPOP, SRC, STAT3, TGFB1, TOP2A, VEGFA, WWTR1, YAP1

Column: 41598_2020_62279_MOESM2_ESM.xlsx-ST27-Unnamed_48
Caption: Supplementary Dataset
Genes (73): ERCC1, ERCC2, ESR1, FCGR3A, FGF3, FGF4, FGFR2, FOS, FOXA1, FYN, GATA3, GJB2, GNL3, GRB2, GSTP1, HCFC2, HMGB1, IGF1, IL6, INS, IRF1, IRS1, JAK2, JUN, KAT2B, KRAS, LCK, MAPK1, MAPK14, MAX, MDM4, MED1, MLH1, MRE11, NBN, NCOA2, NCOA6, NF1, NFKB1, NIPBL, NOTCH1, NOTCH2, PIK3CA, PIK3CB, PIK3R1, PIK3R2, PIK3R3, PLCG1, PPARA, PPP2R1A, PTEN, PTPN11, RAC1, RAC3, RAD51, RAD51C, RB1, RBBP8, RELA, RNF8, RPA1, RPL5, SERPINE1, SOD2, SRC, STAT3, TGFB1, TNFRSF11B, TP53, VEGFA, WWTR1, XRCC1, YAP1

Column: 41598_2020_62279_MOESM2_ESM.xlsx-ST27-Unnamed_49
Caption: Supplementary Dataset
Genes (72): ERCC2, ESR1, FCGR2A, FGF3, FGF4, FGFR1, FOS, FOXA1, FYN, GATA3, GNL3, GRB2, GSTP1, HCFC2, HMGB1, IGF1, IL6, INS, IRF1, JAK2, JUN, KAT2B, KMT2C, KRAS, LCK, MAP2K4, MAPK1, MAPK14, MAPK8, MAX, MDM4, MED1, MLH1, MRE11, NBN, NCOA2, NCOR1, NF1, NF2, NIPBL, NOTCH1, NOTCH2, PALB2, PDPK1, PIK3CA, PIK3R1, PIK3R2, PLCG1, POLE, PPP2R1A, PPP2R5D, PTEN, PTPN11, RAC1, RAC3, RB1, RBBP8, RELA, RNF8, RPA1, RPA3, SERPINE1, SMARCE1, SOD2, SRC, STAT3, TGFB1, TOP2A, TP53, VEGFA, WWTR1, YAP1

Column: 41598_2020_62279_MOESM2_ESM.xlsx-ST27-Unnamed_50
Caption: Supplementary Dataset
Genes (76): ESR1, FCGR2A, FCGR3A, FGF3, FGF4, FGFR1, FGFR2, FOXA1, FYN, GATA3, GJB2, GNL3, GRB2, GSTP1, HCFC2, HMGB1, IGF1, IL6, INS, IRF1, JAK2, JUN, KAT2B, KMT2C, KRAS, LCK, MAP2K4, MAP3K1, MAPK1, MAPK14, MAPK8, MAX, MDM4, MED1, MLH1, MRE11, NBN, NCOA2, NCOA6, NCOR1, NF1, NF2, NFKB1, NIPBL, NOTCH1, NOTCH2, PALB2, PDPK1, PIK3CA, PIK3CB, PIK3R1, PIK3R2, PIK3R3, PPP2R1A, PTEN, PTPN11, RAC1, RAC3, RB1, RBBP8, RECQL, RELA, RNF8, RPA3, RRM1, SERPINE1, SMARCB1, SMARCE1, SOD2, SRC, STAT3, TGFB1, TP53, WWTR1, XRCC1, YAP1

Column: 41598_2020_62279_MOESM2_ESM.xlsx-ST27-Unnamed_51
Caption: Supplementary Dataset
Genes (76): FCGR2A, FCGR3A, FGF3, FGF4, FGFR1, FGFR2, FOS, FOXA1, FYN, GATA3, GJB2, GNL3, GRB2, GSTP1, HMGB1, IGF1, IL6, INS, IRF1, IRS1, JAK2, JUN, KAT2B, KMT2C, KRAS, LCK, MAP2K4, MAP3K1, MAPK1, MAPK14, MAPK8, MAX, MED1, MLH1, MRE11, NBN, NCOA2, NCOA6, NCOR1, NF1, NF2, NFKB1, NIPBL, NOTCH1, NOTCH2, PDPK1, PERP, PIK3CA, PIK3CB, PIK3R1, PIK3R2, PIK3R3, PLCG1, PPARA, PTEN, PTPN11, RAC1, RAC3, RAD51, RB1, RELA, RNF8, RPA1, SERPINE1, SMARCB1, SMARCE1, SOD2, SRC, STAT3, TGFB1, TOP2A, TP53, TUBB1, VEGFA, WWTR1, YAP1

Column: 41598_2020_62279_MOESM2_ESM.xlsx-ST27-Unnamed_52
Caption: Supplementary Dataset
Genes (69): FCGR3A, FGF3, FGF4, FGFR1, FGFR2, FOXA1, FYN, GATA3, GJB2, GNL3, GRB2, GSTP1, HCFC2, HMGB1, IGF1, IL6, INS, IRF1, JAK2, JUN, KAT2B, KMT2C, KRAS, LCK, MAP2K4, MAP3K1, MAPK1, MAPK14, MAPK8, MAX, MDM4, MLH1, MRE11, NBN, NCOA2, NCOR1, NF2, NFKB1, NIPBL, NOTCH1, PDPK1, PERP, PIK3CA, PIK3CB, PIK3R1, PIK3R3, PLCG1, PPARA, PPP2R1A, PTEN, PTPN11, RAC1, RAC3, RAD51, RB1, RELA, RNF8, RPA1, RPL5, SERPINE1, SMARCE1, SOD2, SRC, STAT3, TGFB1, TP53, VEGFA, WWTR1, YAP1

Column: 41598_2020_62279_MOESM2_ESM.xlsx-ST27-Unnamed_53
Caption: Supplementary Dataset
Genes (70): FGF3, FGF4, FGFR1, FGFR2, FOS, FYN, GATA3, GNL3, GRB2, GSTP1, HCFC2, HMGB1, IGF1, IL6, INS, IRF1, IRS1, JAK2, JUN, KAT2B, KMT2C, KRAS, LCK, MAP2K4, MAP3K1, MAPK1, MAPK14, MAPK8, MAX, MED1, MLH1, MRE11, NBN, NCOA2, NCOR1, NF1, NFKB1, NIPBL, NOTCH1, NOTCH2, PDPK1, PERP, PIK3CA, PIK3CB, PIK3R1, PIK3R2, PLCG1, PPARA, PPP2R5D, PTEN, PTPN11, RAC1, RAC3, RAD51, RAD51C, RELA, RNF43, RNF8, RPA3, SERPINE1, SMARCE1, SOD2, SRC, STAT3, TGFB1, TP53, VEGFA, WWTR1, XRCC1, YAP1

Column: 41598_2020_62279_MOESM2_ESM.xlsx-ST27-Unnamed_54
Caption: Supplementary Dataset
Genes (70): FGF4, FGFR1, FGFR2, FOS, FOXA1, GATA3, GRB2, GSTP1, HCFC2, HMGB1, IGF1, IL6, INPP4B, INS, IRF1, IRS1, JAK2, JUN, KAT2B, KMT2C, KRAS, MAP2K4, MAP3K1, MAPK1, MAPK14, MAPK8, MAX, MDM4, MED1, MLH1, MRE11, NBN, NCOA2, NCOA6, NCOR1, NF1, NF2, NIPBL, NOTCH1, NOTCH2, PALB2, PDPK1, PERP, PIK3CA, PIK3CB, PIK3R1, PIK3R2, PIK3R3, PPARA, PPP2R1A, PTEN, PTPN11, RAC1, RAD51, RAD51C, RB1, RPA1, RRM1, SERPINE1, SMARCB1, SMARCE1, SOD2, SRC, STAT3, TGFB1, TOP2A, TP53, VEGFA, WWTR1, YAP1

Column: 41598_2020_62279_MOESM2_ESM.xlsx-ST27-Unnamed_55
Caption: Supplementary Dataset
Genes (61): FGFR1, FGFR2, FOS, FOXA1, FYN, GNL3, GRB2, GSTP1, HCFC2, HMGB1, IGF1, IL6, INS, IRF1, IRS1, JAK2, JUN, KAT2B, KMT2C, KRAS, LCK, MAP3K1, MAPK1, MAPK14, MAPK8, MDM4, MED1, MLH1, NBN, NCOA2, NCOA6, NF1, NF2, NFKB1, NIPBL, NOTCH1, PALB2, PDPK1, PIK3CA, PIK3CB, PIK3R1, PIK3R2, PLCG1, PPP2R1A, PTEN, PTPN11, RAC1, RAC3, RB1, RBBP8, RPA3, SMARCB1, SOD2, SRC, STAT3, TGFB1, TOP3A, TP53, VEGFA, WWTR1, YAP1

Column: 41598_2020_62279_MOESM2_ESM.xlsx-ST27-Unnamed_56
Caption: Supplementary Dataset
Genes (62): FGFR2, FOS, FOXA1, FYN, GATA3, GRB2, GSTP1, HCFC2, HMGB1, IGF1, IL6, INPP4B, INS, IRF1, IRS1, JAK2, JUN, KAT2B, KMT2C, KRAS, LARP7, LCK, MAP2K4, MAPK1, MAPK14, MAPK8, MAX, MDM4, MED1, MLH1, MRE11, NCOA6, NCOR1, NF1, NF2, NFKB1, NIPBL, NOTCH1, NOTCH2, PDPK1, PERP, PIK3CA, PIK3CB, PIK3R1, PIK3R2, PIK3R3, PLCG1, PPARA, PTEN, PTPN11, RAC1, RB1, RBBP8, RPA1, RRM1, SRC, STAT3, TGFB1, TP53, VEGFA, WWTR1, YAP1

Column: 41598_2020_62279_MOESM2_ESM.xlsx-ST27-Unnamed_57
Caption: Supplementary Dataset
Genes (63): FOS, FOXA1, FYN, GATA3, GJB2, GNL3, GSTP1, HCFC2, HMGB1, IGF1, IL6, INPP4B, INS, IRF1, IRS1, JAK2, JUN, KAT2B, KMT2C, KRAS, LCK, MAP3K1, MAPK1, MAPK14, MAPK8, MAX, MDM4, MED1, MLH1, MRE11, NBN, NCOR1, NF1, NF2, NFKB1, NIPBL, NOTCH1, NOTCH2, PERP, PIK3CA, PIK3CB, PIK3R1, PIK3R2, PLCG1, PPARA, PPP2R1A, PPP2R5D, PTEN, PTPN11, RAC1, RAC3, RAD51, RB1, RELA, RPA3, SMARCB1, SRC, STAT3, TGFB1, TP53, VEGFA, WWTR1, YAP1
